Source: Rummagene, which extracts columns of genes from supplementary tables. Genes are given as human symbols even where the study used another organism, and not in the table's order.

Genes (320): AARS1 ACD ACSF3 ADAD2 ADAMTS18 ADAT1 ADGRG1 ADGRG3 ADGRG5 AGRP AMFR ANKRD11 AP1G1 APRT ARL2BP ATMIN ATP2C2 ATP6V0D1 ATXN1L B3GNT9 BANP BBS2 BCAR1 BCO1 BEAN1 C16orf46 C16orf86 C16orf95 CA5A CA7 CALB2 CAPNS2 CARMIL2 CBFA2T3 CBFB CCDC102A CCL17 CCL22 CDH1 CDH11 CDH13 CDH15 CDH16 CDH3 CDH5 CDH8 CDK10 CDT1 CDYL2 CENPN CENPT CES1 CES2 CES3 CES4A CES5A CETP CFAP20 CFAP263 CFDP1 CHMP1A CHST4 CHST5 CHST6 CHTF8 CIAO2B CIAPIN1 CIBAR2 CKLF CKLF-CMTM1 CLEC18A CLEC18B CLEC18C CLEC3A CLMB CMC2 CMIP CMTM1 CMTM2 CMTM3 CMTM4 CMTR2 CNGB1 CNOT1 CNTNAP4 COG4 COG8 COQ9 COTL1 COX4I1 CPNE2 CPNE7 CRISPLD2 CSNK2A2 CTCF CTRB1 CTRB2 CTRL CTU2 CX3CL1 CYB5B CYBA DBNDD1 DDX19A DDX19B DDX28 DEF8 DHODH DHX38 DNAAF1 DOK4 DPEP1 DPEP2 DPEP3 DRC4 DRC7 DUS2 DYNC1LI2 DYNLRB2 E2F4 EDC4 ELMO3 EMC8 ENKD1 ESRP2 EXOC3L1 EXOSC6 FA2H FANCA FBXL8 FBXO31 FCSK FHOD1 FOXC2 FOXF1 FOXL1 GABARAPL2 GALNS GAN GCSH GFOD2 GINS2 GINS3 GLG1 GNAO1 GOT2 GSE1 HAS3 HERPUD1 HP HPR HSBP1 HSD11B2 HSD17B2 HSDL1 HSF4 HYDIN IL17C IL34 IRF8 IRX5 IRX6 IST1 JPH3 KARS1 KATNB1 KCNG4 KCTD19 KIAA0513 KIFC3 KLHDC4 KLHL36 LCAT LDHD LPCAT2 LRRC36 MAF MAP1LC3B MARVELD3 MATCAP1 MBTPS1 MC1R MEAK7 MLKL MLYCD MMP15 MMP2 MON1B MPHOSPH6 MT1A MT1B MT1E MT1F MT1G MT1H MT1M MT1X MT2A MT3 MT4 MTHFSD MTSS2 MVD NAE1 NDRG4 NECAB2 NFAT5 NFATC3 NIP7 NLRC5 NOB1 NOL3 NPIPB15 NQO1 NRN1L NUDT21 NUDT7 NUP93 NUTF2 OGFOD1 OSGIN1 PABPN1L PARD6A PDF PDP2 PDPR PHAF1 PHLPP2 PIEZO1 PKD1L2 PKD1L3 PLA2G15 PLCG2 PLEKHG4 PLLP PMFBP1 POLR2C PRDM7 PRMT7 PRSS54 PSKH1 PSMB10 PSMD7 PSME3IP1 RANBP10 RFWD3 RIPOR1 RNF166 RPL13 RRAD RSPRY1 SDR42E1 SETD6 SF3B3 SLC12A3 SLC12A4 SLC22A31 SLC38A7 SLC38A8 SLC6A2 SLC7A5 SLC7A6 SLC7A6OS SLC9A5 SMPD3 SNAI3 SNTB2 SPATA2L SPATA33 SPG7 SPIRE2 SPMIP8 ST3GAL2 SYCE1L TAF1C TANGO6 TAT TCF25 TERB1 TERF2 TERF2IP THAP11 TK2 TMED6 TMEM170A TMEM208 TMEM231 TPPP3 TRADD TRAPPC2L TSNAXIP1 TUBB3 TXNL4B USB1 USP10 UTP4 VAC14 VAT1L VPS4A VPS9D1 WDR59 WFDC1 WWOX WWP2 ZC3H18 ZCCHC14 ZDHHC1 ZDHHC7 ZFHX3 ZFP1 ZFP90 ZFPM1 ZNF19 ZNF23 ZNF276 ZNF319 ZNF469 ZNF778 ZNF821 ZNRF1
Column: mmc6.xlsx-PDX_GISTIC2_invasive_del-16q24_3; mmc6.xlsx-Patient_GISTIC2_invasive_del-16q23_1
Caption: PTK6 and NSD3 as concordant hits. See also Figure S4 and Tables S4 and **S5**  Table S5. Raw data of differently expressed genes, GSEA analyses and DIDS scores, related to Figure 4

Genes (71): ACP2 AGBL2 C1QTNF4 CELF1 DDB2 FAM180B FNBP4 FOLH1 KBTBD4 MADD MTCH2 MYBPC3 NDUFS3 NR1H3 NUP160 OR10AG1 OR4A15 OR4A16 OR4A47 OR4A5 OR4B1 OR4C11 OR4C12 OR4C13 OR4C15 OR4C16 OR4C3 OR4C45 OR4C46 OR4C6 OR4P4 OR4S1 OR4S2 OR4X1 OR4X2 OR5AS1 OR5D13 OR5D14 OR5D16 OR5D18 OR5F1 OR5I1 OR5J2 OR5L1 OR5L2 OR5T1 OR5T2 OR5T3 OR5W2 OR8H1 OR8H2 OR8H3 OR8I2 OR8J1 OR8J3 OR8K1 OR8K3 OR8K5 OR8U1 OR8U3 OR8U8 PSMC3 PTPMT1 PTPRJ RAPSN SLC39A13 SPI1 TRIM48 TRIM49B TRIM51 TRIM64C
Column: mmc6.xlsx-PDX_GISTIC2_invasive_del-11p11_12
Caption: PTK6 and NSD3 as concordant hits. See also Figure S4 and Tables S4 and **S5**  Table S5. Raw data of differently expressed genes, GSEA analyses and DIDS scores, related to Figure 4

Genes (315): ABHD14A ABHD14A-ACY1 ABHD14B ABHD5 ABHD6 ACKR2 ACOX2 ACTR8 ACY1 ADAMTS9 ALAS1 ALS2CL AMIGO3 AMT ANO10 APEH APPL1 ARF4 ARHGEF3 ARIH2 ARL6IP5 ASB14 ATRIP ATXN7 BAP1 BSN C3orf18 C3orf38 C3orf49 C3orf62 CACNA1D CACNA2D2 CACNA2D3 CADM2 CADPS CAMKV CAMP CCDC12 CCDC13 CCDC51 CCDC66 CCDC71 CCK CCR1 CCR2 CCR3 CCR5 CCR8 CCR9 CCRL2 CDC25A CDCP1 CDHR4 CELSR3 CEP15 CFAP20DC CGGBP1 CHDH CHMP2B CIMIP7 CISH CLEC3B CNTN3 COL7A1 CRIPTO CSPG5 CSRNP1 CTNNB1 CX3CR1 CXCR6 CYB561D2 CYP8B1 DAG1 DALRD3 DCAF1 DCP1A DENND6A DHX30 DNAH1 DNAH12 DNASE1L3 DOCK3 DUSP7 EBLN2 EIF1B EIF4E3 ELP6 ENTPD3 EOGT EPHA3 ERC2 EXOSC7 FAM107A FAM3D FBXW12 FEZF2 FHIT FLNB FOXP1 FRG2C FRMD4B FYCO1 GASK1A GBE1 GLT8D1 GLYCTK GMPPB GNAI2 GNAT1 GNL3 GORASP1 GPR27 GPR62 GPX1 GRM2 GXYLT2 HEMK1 HESX1 HHATL HIGD1A HTR1F HYAL1 HYAL2 HYAL3 IFRD2 IHO1 IL17RB IL17RD IMPDH2 INKA1 IP6K1 IP6K2 IQCF1 IQCF2 IQCF3 IQCF5 IQCF6 ITIH1 ITIH3 ITIH4 KBTBD8 KCTD6 KIAA1143 KIF15 KIF9 KLHDC8B KLHL18 KLHL40 KRABD1 LAMB2 LARS2 LIMD1 LMOD3 LRIG1 LRRC2 LRTM1 LSMEM2 LTF LYZL4 LZTFL1 MAGI1 MANF MAP4 MAPKAPK3 MITF MOBP MON1A MST1 MST1R MUSTN1 MYL3 MYRIP NBEAL2 NCKIPSD NDUFAF3 NEK4 NICN1 NISCH NKTR NME6 NPRL2 NT5DC2 P4HTM PARP3 PBRM1 PCBP4 PDE12 PDHB PDZRN3 PFKFB4 PHF7 PLXNB1 POC1A POMGNT2 POU1F1 PPM1M PPP4R2 PRICKLE2 PRKAR2A PRKCD PROK2 PRSS50 PSMD6 PTH1R PTPN23 PTPRG PXK QRICH1 RAD54L2 RASSF1 RBM15B RBM5 RBM6 RFT1 RHOA RNF123 ROBO1 ROBO2 RPL14 RPL29 RPP14 RPSA RRP9 RTP3 RYBP SACM1L SCAP SCN11A SEC22C SELENOK SEMA3B SEMA3F SEMA3G SETD2 SFMBT1 SHISA5 SHQ1 SLC25A20 SLC25A26 SLC25A38 SLC26A6 SLC38A3 SLC6A20 SLMAP SMARCC1 SNRK SNTN SPATA12 SPCS1 SPINK8 SS18L2 STAB1 STIMATE STIMATE-MUSTN1 SUCLG2 SYNPR TAFA1 TAFA4 TASOR TCAIM TCTA TEX264 TGM4 THOC7 TKT TLR9 TMA7 TMEM115 TMEM158 TMEM42 TMEM89 TMF1 TMIE TNNC1 TOPAZ1 TRAIP TRAK1 TREX1 TTC21A TUSC2 TWF2 UBA3 UBA7 UCN2 ULK4 UQCC5 UQCRC1 USP19 USP4 VGLL3 VIPR1 WDR48 WDR6 WDR82 WNT5A XCR1 XIRP1 ZBTB47 ZDHHC3 ZKSCAN7 ZMYND10 ZNF197 ZNF35 ZNF445 ZNF501 ZNF502 ZNF589 ZNF619 ZNF620 ZNF621 ZNF654 ZNF660 ZNF662 ZNF717 ZNF852
Column: mmc6.xlsx-PDX_GISTIC2_invasive_del-3p14_3
Caption: PTK6 and NSD3 as concordant hits. See also Figure S4 and Tables S4 and **S5**  Table S5. Raw data of differently expressed genes, GSEA analyses and DIDS scores, related to Figure 4

Genes (6): ERBB2 GRB7 IKZF3 MIEN1 PGAP3 PNMT
Column: mmc6.xlsx-Patient_GISTIC2_non-inv_amp-17q12
Caption: PTK6 and NSD3 as concordant hits. See also Figure S4 and Tables S4 and **S5**  Table S5. Raw data of differently expressed genes, GSEA analyses and DIDS scores, related to Figure 4

Genes (11): ABHD15 CRYBA1 DHRS13 FLOT2 MYO18A NUFIP2 PHF12 PIPOX SEZ6 TAOK1 TP53I13
Column: mmc6.xlsx-Patient_GISTIC2_non-inv_amp-17q11_2
Caption: PTK6 and NSD3 as concordant hits. See also Figure S4 and Tables S4 and **S5**  Table S5. Raw data of differently expressed genes, GSEA analyses and DIDS scores, related to Figure 4

Genes (9): ACSF2 COL1A1 EME1 LRRC59 MRPL27 PPP1R9B SGCA TMEM92 XYLT2
Column: mmc6.xlsx-Patient_GISTIC2_non-inv_amp-17q21_33
Caption: PTK6 and NSD3 as concordant hits. See also Figure S4 and Tables S4 and **S5**  Table S5. Raw data of differently expressed genes, GSEA analyses and DIDS scores, related to Figure 4

Genes (11): ACOX1 CDK3 EVPL EXOC7 FBF1 GALR2 MRPL38 SRP68 TEN1 TRIM65 ZACN
Column: mmc6.xlsx-Patient_GISTIC2_non-inv_amp-17q25_1
Caption: PTK6 and NSD3 as concordant hits. See also Figure S4 and Tables S4 and **S5**  Table S5. Raw data of differently expressed genes, GSEA analyses and DIDS scores, related to Figure 4

Genes (54): ABHD8 ANKLE1 ANO8 ARRDC2 B3GNT3 BABAM1 BST2 CCDC124 COLGALT1 CRLF1 CRTC1 DDA1 ELL FCHO1 FKBP8 GDF15 GTPBP3 IFI30 IL12RB1 INSL3 IQCN ISYNA1 JAK3 JUND KCNN1 KLHL26 KXD1 LRRC25 LSM4 MAP1S MAST3 MPV17L2 MRPL34 MVB12A NIBAN3 NR2F6 NXNL1 OCEL1 PDE4C PGLS PGPEP1 PIK3R2 PLVAP RAB3A REX1BD RPL18A SLC27A1 SLC5A5 SSBP4 TMEM221 TMEM59L UBA52 UNC13A USHBP1
Column: mmc6.xlsx-Patient_GISTIC2_non-inv_amp-19p13_11
Caption: PTK6 and NSD3 as concordant hits. See also Figure S4 and Tables S4 and **S5**  Table S5. Raw data of differently expressed genes, GSEA analyses and DIDS scores, related to Figure 4

Genes (362): ABCB10 ACBD3 ACTA1 ACTN2 ADIPOR1 ADORA1 ADSS2 AGT AHCTF1 AIDA AKT3 ANGEL2 ARF1 ARID4B ARL8A ARV1 ASCL5 ATF3 ATP2B4 AVPR1B B3GALNT2 BATF3 BECN2 BLACAT1 BPNT1 BROX BTG2 C1orf115 C1orf116 C1orf198 C1orf35 C1orf74 C4BPA C4BPB CACNA1S CAMK1G CAMSAP2 CAPN2 CAPN8 CAPN9 CATSPERE CCDC185 CCSAP CD34 CD46 CD55 CDC42BPA CDK18 CENPF CEP170 CHI3L1 CHIT1 CHML CHRM3 CNIH3 CNIH4 CNST CNTN2 COA6 COG2 COQ8A COX20 CR1 CR1L CR2 CSRP1 CTSE CYB5R1 DDX59 DEGS1 DESI2 DISC1 DISP1 DNAH14 DRC8 DSTYK DTL DUSP10 DYRK3 EDARADD EGLN1 EIF2D ELF3 ELK4 ENAH EPHX1 EPRS1 ERO1B ESRRG ETNK2 EXO1 EXOC8 FAM177B FAM89A FBXO28 FCAMR FCMR FH FLVCR1 FMN2 FMOD FSAF1 G0S2 GALNT2 GARIN4 GCSAML GGPS1 GJC2 GNG4 GNPAT GOLT1A GPATCH2 GPR137B GPR25 GPR37L1 GREM2 GUK1 H2AC25 H2BC26 H3-3A H3-4 HEATR1 HHAT HHIPL2 HLX HNRNPU HSD11B1 IARS2 IBA57 IGFN1 IKBKE IL10 IL19 IL20 IL24 INAVA INTS7 IPO9 IRF2BP2 IRF6 ITPKB JMJD4 KCNH1 KCNK1 KCNK2 KCTD3 KDM5B KIF14 KIF21B KIF26B KISS1 KLHDC8A KLHL12 KMO LAD1 LAMB3 LAX1 LBR LEFTY1 LEFTY2 LEMD1 LGALS8 LGR6 LIN9 LMOD1 LPGAT1 LRRN2 LYPD8 LYPLAL1 LYST MAP10 MAP1LC3C MAP3K21 MAPKAPK2 MARK1 MDM4 MIA3 MIXL1 MRPL55 MT1HL1 MTR MYBPH MYOG NAV1 NEK2 NENF NFASC NID1 NLRP3 NR5A2 NSL1 NTPCR NUAK2 NUCKS1 NUP133 NVL OBSCN OPN3 OPTC OR11L1 OR13G1 OR14A16 OR14C36 OR14I1 OR1C1 OR2AK2 OR2B11 OR2C3 OR2G2 OR2G3 OR2G6 OR2L13 OR2L2 OR2L3 OR2L5 OR2L8 OR2M2 OR2M3 OR2M4 OR2M5 OR2M7 OR2T1 OR2T10 OR2T11 OR2T12 OR2T2 OR2T27 OR2T29 OR2T3 OR2T33 OR2T34 OR2T35 OR2T4 OR2T5 OR2T6 OR2T8 OR2W3 OR6F1 PACC1 PARP1 PCNX2 PFKFB2 PGBD2 PGBD5 PHLDA3 PIGR PIK3C2B PKP1 PLD5 PLEKHA6 PLXNA2 PM20D1 PPFIA4 PPP1R12B PPP1R15B PPP2R5A PRELP PROX1 PRSS38 PSEN2 PTPN14 PTPN7 PYCR2 RAB29 RAB3GAP2 RAB4A RAB7B RABIF RASSF5 RBBP5 RBM34 RCOR3 RD3 REN RGS7 RHEX RHOU RNF187 RNPEP RPS6KC1 RRP15 RUMY1 RYR2 SCCPDH SDCCAG8 SDE2 SERTAD4 SH3BP5L SHISA4 SIPA1L2 SLC26A9 SLC30A1 SLC30A10 SLC35F3 SLC41A1 SLC45A3 SLC60A1 SMYD2 SMYD3 SNAP47 SNRPE SOX13 SPATA17 SPATA45 SPMIP3 SPRTN SRGAP2 SRP9 STUM SUSD4 SYT14 SYT2 TAF1A TAF5L TARBP1 TATDN3 TBCE TFB2M TGFB2 TIMM17A TLR5 TMCC2 TMEM183A TMEM63A TMEM81 TMEM9 TNNI1 TNNT2 TOMM20 TP53BP2 TRAF3IP3 TRAF5 TRIM11 TRIM17 TRIM58 TRIM67 TSNAX TTC13 UBE2T URB2 USH2A UTP25 VASH2 VN1R5 WDR26 WDR64 WNT3A WNT9A YOD1 ZBED6 ZBTB18 ZC3H11A ZNF124 ZNF281 ZNF496 ZNF669 ZNF670 ZNF672 ZNF678 ZNF692 ZNF695 ZP4
Column: mmc6.xlsx-Patient_GISTIC2_non-inv_amp-1q42_3
Caption: PTK6 and NSD3 as concordant hits. See also Figure S4 and Tables S4 and **S5**  Table S5. Raw data of differently expressed genes, GSEA analyses and DIDS scores, related to Figure 4

Genes (196): ADAM28 ADAM7 ADAMDEC1 ADRA1A AGPAT5 ANGPT2 ARHGEF10 ASAH1 ATP6V1B2 BIN3 BLK BMP1 BNIP3L C8orf48 C8orf58 C8orf74 CCAR2 CCDC25 CDCA2 CHMP7 CHRNA2 CLDN23 CLN8 CLU CNOT7 CSGALNACT1 CSMD1 CTSB DCTN6 DEFA1 DEFA1B DEFA3 DEFA4 DEFA5 DEFA6 DEFB1 DEFB103A DEFB104A DEFB105A DEFB106A DEFB107A DEFB109B DEFB130A DEFB134 DEFB135 DEFB136 DEFB4A DEFB4B DLC1 DLGAP2 DMTN DOCK5 DOK2 DPYSL2 DUSP26 DUSP4 EBF2 EGR3 ELP3 ENTPD4 EPHX2 ERI1 ERICH1 ESCO2 EXTL3 FAM167A FAM86B1 FAM86B2 FAM90A10 FAM90A7 FBXO16 FBXO25 FDFT1 FGF17 FGF20 FGL1 FHIP2B FZD3 GATA4 GFRA2 GNRH1 GSR GTF2E2 HMBOX1 HR INTS10 INTS9 KBTBD11 KCTD9 KIF13B LEPROTL1 LGI3 LONRF1 LOXL2 LPL LZTS1 MAK16 MBOAT4 MCPH1 MFHAS1 MICU3 MSR1 MSRA MTMR7 MTMR9 MTUS1 MYOM2 NAT1 NAT2 NEFL NEFM NEIL2 NKX2-6 NKX3-1 NPM2 NRG1 NUDT18 NUGGC OR4F21 PBK PCM1 PDGFRL PDLIM2 PEBP4 PHYHIP PINX1 PIWIL2 PNMA2 PNOC POFUT3 POLR3D PPP1R3B PPP2CB PPP2R2A PPP3CC PRAG1 PRR23D1 PRR23D2 PRSS55 PSD3 PTK2B PURG R3HCC1 RBPMS REEP4 RHOBTB2 RNF122 RP1L1 SARAF SCARA3 SCARA5 SFTPC SGCZ SH2D4A SLC18A1 SLC25A37 SLC35G5 SLC39A14 SLC7A2 SMIM18 SORBS3 SOX7 SPAG11A SPAG11B STC1 STMN4 TDRP TEX15 TNFRSF10A TNFRSF10B TNFRSF10C TNFRSF10D TNKS TRIM35 TRMT9B TTI2 TUSC3 UBXN8 UNC5D USP17L1 USP17L2 USP17L3 USP17L4 USP17L7 USP17L8 VPS37A WRN XKR5 XKR6 XPO7 ZDHHC2 ZNF395 ZNF596 ZNF705B ZNF705D ZNF705G
Column: mmc6.xlsx-Patient_GISTIC2_non-inv_del-8p22
Caption: PTK6 and NSD3 as concordant hits. See also Figure S4 and Tables S4 and **S5**  Table S5. Raw data of differently expressed genes, GSEA analyses and DIDS scores, related to Figure 4

Genes (60): AKAP11 CBY2 CCDC122 COG3 COG6 CPB2 CSNK1A1L DGKH DNAJC15 ELF1 ENOX1 EPSTI1 ERICH6B ESD EXOSC8 FAM216B FOXO1 FREM2 GPALPP1 GTF2F2 HTR2A ITM2B KBTBD6 KBTBD7 KCTD4 LACC1 LCP1 LHFPL6 LPAR6 LRCH1 LRRC63 MED4 MRPS31 MTRF1 NAA16 NHLRC3 NUDT15 NUFIP1 POSTN PROSER1 RB1 RCBTB2 RGCC RUBCNL SERP2 SIAH3 SLC25A15 SLC25A30 SMIM2 STOML3 SUCLA2 SUPT20H TNFSF11 TPT1 TRPC4 TSC22D1 UFM1 VWA8 WBP4 ZC3H13
Column: mmc6.xlsx-Patient_GISTIC2_non-inv_del-13q14_11
Caption: PTK6 and NSD3 as concordant hits. See also Figure S4 and Tables S4 and **S5**  Table S5. Raw data of differently expressed genes, GSEA analyses and DIDS scores, related to Figure 4

Genes (426): AAMDC AASDHPPT ABCG4 ACAD8 ACAT1 ACER3 ACRV1 ADAMTS15 ADAMTS8 ALG8 ALG9 ALKBH8 AMOTL1 ANAPC15 ANGPTL5 ANKK1 ANKRD42 ANKRD49 APLP2 APOA1 APOA4 APOA5 APOC3 AQP11 ARAP1 ARCN1 ARHGAP20 ARHGAP32 ARHGAP42 ARHGEF12 ARHGEF17 ARRB1 ATG16L2 ATM ATP5MG B3GAT1 B3GNT6 BACE1 BARX2 BCL9L BCO2 BIRC2 BIRC3 BKGD BLID BSX BTG4 BUD13 C11orf52 C11orf65 C11orf71 C11orf87 C11orf97 C1QTNF5 C2CD2L C2CD3 CADM1 CAPN5 CARD16 CARD18 CASP1 CASP12 CASP4 CASP5 CBL CCDC15 CCDC81 CCDC82 CCDC83 CCDC89 CCDC90B CD3D CD3E CD3G CDON CENATAC CEP126 CEP164 CEP295 CEP57 CFAP300 CFAP68 CHEK1 CHORDC1 CHRDL2 CLDN25 CLMP CLNS1A CLPB CNTN5 COA4 CREBZF CRTAM CRYAB CTSC CUL5 CWC15 CWF19L2 CXCR5 DCPS DCUN1D5 DDI1 DDIAS DDX10 DDX25 DDX6 DEFB108B DEUP1 DGAT2 DIXDC1 DLAT DLG2 DNAJB13 DPAGT1 DRC12 DRD2 DSCAML1 DYNC2H1 EED EI24 ELMOD1 EMSY ENDOD1 ESAM ETS1 EXPH5 FAM168A FAM181B FAM76B FAT3 FCHSD2 FDX1 FDXACB1 FEZ1 FLI1 FOLR1 FOLR2 FOLR3 FOXR1 FOXRED1 FUT4 FXYD2 FXYD6 FXYD6-FXYD2 FYRD1 FZD4 GAB2 GDPD4 GDPD5 GLB1L2 GLB1L3 GPR83 GRAMD1B GRIA4 GRIK4 GRM5 GUCY1A2 H2AX HEPACAM HEPHL1 HEPN1 HIKESHI HINFP HMBS HOATZ HSPA8 HSPB2 HTR3A HTR3B HYLS1 HYOU1 IFT46 IGSF9B IL10RA IL18 IL18BP INPPL1 INTS4 IZUMO1R JAM3 JAML JHY JRKL KBTBD3 KCNE3 KCNJ1 KCNJ5 KCTD14 KCTD21 KDM4D KDM4E KIRREL3 KLHL35 KMT2A KRTAP5-10 KRTAP5-11 KRTAP5-8 KRTAP5-9 LAMTOR1 LAYN LIPT2 LRRC32 LRTOMT MAML2 MAP6 MCAM ME3 MED17 MMP1 MMP10 MMP12 MMP13 MMP20 MMP27 MMP3 MMP7 MMP8 MOGAT2 MPZL2 MPZL3 MRE11 MRPL48 MSANTD2 MSANTD4 MTMR2 MTNR1B MYO7A NAALAD2 NARS2 NCAM1 NCAPD3 NDUFC2 NDUFC2-KCTD14 NECTIN1 NEU3 NFRKB NHERF4 NKAPD1 NLRX1 NNMT NOX4 NPAT NRGN NTM NUMA1 NXPE1 NXPE2 NXPE4 OAF OMP OPCML OR10G4 OR10G7 OR10G8 OR10G9 OR10S1 OR2AT4 OR4D5 OR6M1 OR6T1 OR6X1 OR8A1 OR8B12 OR8B2 OR8B3 OR8B4 OR8B8 OR8D1 OR8D2 OR8D4 OR8G1 OR8G5 P2RY2 P2RY6 P4HA3 PAAF1 PAFAH1B2 PAK1 PANX1 PANX3 PATE1 PATE2 PATE3 PATE4 PCF11 PCSK7 PDE2A PDGFD PGM2L1 PGR PHLDB1 PHOX2A PICALM PIH1D2 PIWIL4 PKNOX2 PLEKHB1 PLET1 POGLUT3 POLD3 POU2AF1 POU2AF2 POU2AF3 POU2F3 PPME1 PPP2R1B PRCP PRDM10 PRSS23 PTS PUS3 RAB30 RAB38 RAB39A RAB6A RBM7 RDX RELT REXO2 RNF121 RNF169 RNF214 RNF26 ROBO3 ROBO4 RPS25 RPS3 RPUSD4 RSF1 SC5D SCN2B SCN3B SCN4B SDHD SERPINH1 SESN3 SIAE SIDT2 SIK2 SIK3 SIRAL1 SLC35F2 SLC36A4 SLC37A2 SLC37A4 SLCO2B1 SLN SMCO4 SMIM35 SNX19 SORL1 SPA17 SPATA19 SPCS2 SRPRA SRSF8 ST14 ST3GAL4 STARD10 STT3A SYTL2 TAF1D TAGLN TBCEL TECTA TENM4 TEX12 THAP12 THRSP THY1 THYN1 TIMM8B TIRAP TLCD5 TMEM123 TMEM126A TMEM126B TMEM135 TMEM218 TMEM225 TMEM25 TMEM45B TMPRSS13 TMPRSS4 TMPRSS5 TP53AIP1 TPBGL TRAPPC4 TREH TRIM29 TRIM49 TRIM49C TRIM49D1 TRIM49D2 TRIM64 TRIM64B TRIM77 TRPC6 TSKU TTC12 TTC36 TYR UBASH3B UBE4A UBTFL1 UCP2 UCP3 UPK2 USP2 USP28 USP35 UVRAG VPS11 VPS26B VSIG2 VSTM5 VWA5A WNT11 XRRA1 YAP1 ZBTB16 ZBTB44 ZC3H12C ZNF202 ZPR1 ZW10
Column: mmc6.xlsx-Patient_GISTIC2_non-inv_del-11q25
Caption: PTK6 and NSD3 as concordant hits. See also Figure S4 and Tables S4 and **S5**  Table S5. Raw data of differently expressed genes, GSEA analyses and DIDS scores, related to Figure 4

Genes (277): AARS1 ACD ACSF3 ADAD2 ADAMTS18 ADAT1 ADGRG1 ADGRG3 AGRP ANKRD11 AP1G1 APRT ATMIN ATP2C2 ATP6V0D1 ATXN1L B3GNT9 BANP BCAR1 BCO1 BEAN1 C16orf46 C16orf86 C16orf95 CA5A CA7 CALB2 CARMIL2 CBFA2T3 CBFB CDH1 CDH11 CDH13 CDH15 CDH16 CDH3 CDH5 CDH8 CDK10 CDT1 CDYL2 CENPN CENPT CES2 CES3 CES4A CFAP20 CFAP263 CFDP1 CHMP1A CHST4 CHST5 CHST6 CHTF8 CIAO2B CIBAR2 CKLF CKLF-CMTM1 CLEC18A CLEC18B CLEC18C CLEC3A CLMB CMC2 CMIP CMTM1 CMTM2 CMTM3 CMTM4 CMTR2 CNGB1 CNOT1 CNTNAP4 COG4 COG8 COTL1 COX4I1 CPNE7 CRISPLD2 CSNK2A2 CTCF CTRB1 CTRB2 CTRL CTU2 CYB5B CYBA DBNDD1 DDX19A DDX19B DDX28 DEF8 DHODH DHX38 DNAAF1 DPEP1 DPEP2 DPEP3 DRC4 DRC7 DUS2 DYNC1LI2 DYNLRB2 E2F4 EDC4 ELMO3 EMC8 ENKD1 ESRP2 EXOC3L1 EXOSC6 FA2H FANCA FBXL8 FBXO31 FCSK FHOD1 FOXC2 FOXF1 FOXL1 GABARAPL2 GALNS GAN GCSH GFOD2 GINS2 GINS3 GLG1 GOT2 GSE1 HAS3 HP HPR HSBP1 HSD11B2 HSD17B2 HSDL1 HSF4 HYDIN IL17C IL34 IRF8 IST1 JPH3 KARS1 KATNB1 KCNG4 KCTD19 KIAA0513 KIFC3 KLHDC4 KLHL36 LCAT LDHD LRRC36 MAF MAP1LC3B MARVELD3 MATCAP1 MBTPS1 MC1R MEAK7 MLKL MLYCD MMP15 MON1B MPHOSPH6 MTHFSD MTSS2 MVD NAE1 NDRG4 NECAB2 NFAT5 NFATC3 NIP7 NOB1 NOL3 NPIPB15 NQO1 NRN1L NUDT7 NUTF2 OSGIN1 PABPN1L PARD6A PDF PDP2 PDPR PHAF1 PHLPP2 PIEZO1 PKD1L2 PKD1L3 PLA2G15 PLCG2 PLEKHG4 PMFBP1 PRDM7 PRMT7 PRSS54 PSKH1 PSMB10 PSMD7 RANBP10 RFWD3 RIPOR1 RNF166 RPL13 RRAD SDR42E1 SETD6 SF3B3 SLC12A4 SLC22A31 SLC38A7 SLC38A8 SLC7A5 SLC7A6 SLC7A6OS SLC9A5 SMPD3 SNAI3 SNTB2 SPATA2L SPATA33 SPG7 SPIRE2 SPMIP8 ST3GAL2 SYCE1L TAF1C TANGO6 TAT TCF25 TERB1 TERF2 TERF2IP THAP11 TK2 TMED6 TMEM170A TMEM208 TMEM231 TPPP3 TRADD TRAPPC2L TSNAXIP1 TUBB3 TXNL4B USB1 USP10 UTP4 VAC14 VAT1L VPS4A VPS9D1 WDR59 WFDC1 WWOX WWP2 ZC3H18 ZCCHC14 ZDHHC1 ZDHHC7 ZFHX3 ZFP1 ZFP90 ZFPM1 ZNF19 ZNF23 ZNF276 ZNF319 ZNF469 ZNF778 ZNF821 ZNRF1
Column: mmc6.xlsx-Patient_GISTIC2_non-inv_del-16q23_3
Caption: PTK6 and NSD3 as concordant hits. See also Figure S4 and Tables S4 and **S5**  Table S5. Raw data of differently expressed genes, GSEA analyses and DIDS scores, related to Figure 4

Genes (222): ABCB5 ACTB ADAP1 ADCYAP1R1 AGMO AGR2 AGR3 AHR AIMP2 AMPH AMZ1 ANKMY2 ANKRD61 ANLN AOAH AP5Z1 AQP1 ARL4A AVL9 BBS9 BLVRA BMPER BRAT1 BZW2 C1GALT1 C7orf25 CARD11 CBX3 CCDC126 CCZ1 CCZ1B CDCA7L CDK13 CHLSN CHN2 CHST12 COA1 COL28A1 COX19 COXFA4 CPVL CREB5 CRHR2 CRPPA CYCS CYP2W1 CYTH3 DAGLB DBNL DGKB DNAAF5 DNAH11 DPY19L1 EEPD1 EIF2AK1 EIF3B ELFN1 ELMO1 EPDR1 ETV1 EVX1 FAM20C FAM220A FAM221A FBXL18 FERD3L FKBP14 FKBP9 FOXK1 FSCN1 GET4 GGCT GHRHR GLCCI1 GLI3 GNA12 GPER1 GPNMB GPR141 GPR146 GRID2IP GRIFIN GSDME HDAC9 HECW1 HERPUD2 HIBADH HNRNPA2B1 HOXA1 HOXA10 HOXA11 HOXA13 HOXA2 HOXA3 HOXA4 HOXA5 HOXA6 HOXA7 HOXA9 HYCC1 ICA1 IGF2BP3 IL6 INHBA INMT INTS1 INTS15 IQCE ITGB8 ITPRID1 JAZF1 KBTBD2 KDELR2 KLHL7 LFNG LOC102725191 LRRC72 LSM5 MACC1 MAD1L1 MAFK MALSU1 MATCAP2 MEOX2 MICALL2 MINDY4 MIOS MMD2 MPLKIP MRM2 MRPL32 MRPS24 MTURN NEUROD6 NFE2L3 NME8 NOD1 NPSR1 NPVF NPY NT5C3A NUDT1 NUP42 NXPH1 OCM OSBPL3 PAPOLB PDE1C PDGFA PGAM2 PHF14 PLEKHA8 PMS2 POLR1F POU6F2 PPP1R17 PRKAR1B PRPS1L1 PRR15 PSMA2 PSMG3 RAC1 RADIL RALA RAPGEF5 RBAK RBAK-RBAKDN RNF216 RP9 RPA3 RSPH10B SCIN SCRN1 SDK1 SFRP4 SKAP2 SLC29A4 SNX10 SNX13 SNX8 SOSTDC1 SP4 SP8 SPDYE1 SPMIP4 STARD3NL STEAP1B STK17A STK31 SUGCT SUN1 TARP TAX1BP1 TBX20 THSD7A TMEM106B TMEM184A TMEM196 TNRC18 TOMM7 TRA2A TRIL TSPAN13 TTYH3 TWIST1 UBE2D4 UMAD1 UNCX URGCP URGCP-MRPS24 USP42 VPS41 VWDE WIPF3 WIPI2 YAE1 ZDHHC4 ZFAND2A ZNF12 ZNF316 ZNF853 ZNRF2
Column: mmc6.xlsx-Patient_GISTIC2_non-inv_del-7p21_3
Caption: PTK6 and NSD3 as concordant hits. See also Figure S4 and Tables S4 and **S5**  Table S5. Raw data of differently expressed genes, GSEA analyses and DIDS scores, related to Figure 4

Genes (8): CCDC169 CCDC169-SOHLH2 DCLK1 MAB21L1 NBEA RFC3 SOHLH2 STARD13
Column: mmc6.xlsx-Patient_GISTIC2_non-inv_del-13q13_3
Caption: PTK6 and NSD3 as concordant hits. See also Figure S4 and Tables S4 and **S5**  Table S5. Raw data of differently expressed genes, GSEA analyses and DIDS scores, related to Figure 4

Genes (191): AARSD1 ACBD4 ACLY ADAM11 AOC2 AOC3 ARHGAP27 ARL17A ARL17B ARL4D ASB16 ATP6V0A1 ATXN7L3 BECN1 BRCA1 C1QL1 CAVIN1 CCDC200 CCDC43 CCR10 CCR7 CD300LG CFAP97D1 CNP CNTD1 CNTNAP1 COA3 COASY CRHR1 DBF4B DCAKD DHX58 DHX8 DNAAF19 DNAJC7 DUSP3 EFTUD2 EIF1 ETV4 EZH1 FAM171A2 FKBP10 FMNL1 FZD2 G6PC1 G6PC3 GAST GFAP GHDC GJC1 GOSR2 GPATCH8 GRN HAP1 HCRT HDAC5 HEXIM1 HEXIM2 HIGD1B HROB HSD17B1 HSPB9 IFI35 ITGA2B JUP KANSL1 KAT2A KCNH4 KIF18B KLHL10 KLHL11 KRT10 KRT12 KRT13 KRT14 KRT15 KRT16 KRT17 KRT19 KRT20 KRT222 KRT23 KRT24 KRT25 KRT26 KRT27 KRT28 KRT31 KRT32 KRT33A KRT33B KRT34 KRT35 KRT36 KRT37 KRT38 KRT39 KRT40 KRT9 KRTAP1-1 KRTAP1-3 KRTAP1-4 KRTAP1-5 KRTAP16-1 KRTAP17-1 KRTAP2-1 KRTAP2-2 KRTAP2-3 KRTAP2-4 KRTAP29-1 KRTAP3-1 KRTAP3-2 KRTAP3-3 KRTAP4-1 KRTAP4-11 KRTAP4-12 KRTAP4-2 KRTAP4-3 KRTAP4-4 KRTAP4-5 KRTAP4-6 KRTAP4-7 KRTAP4-8 KRTAP4-9 KRTAP9-1 KRTAP9-2 KRTAP9-3 KRTAP9-4 KRTAP9-6 KRTAP9-7 KRTAP9-8 KRTAP9-9 LINC02210-CRHR1 LRRC37A LRRC37A2 LSM12 MAP3K14 MAPT MEIOC MEOX1 MLX MPP2 MPP3 NAGLU NAGS NBR1 NKIRAS2 NMT1 NSF NT5C3B ODAD4 P3H4 PLCD3 PLEKHH3 PLEKHM1 PPY PSMC3IP PSME3 PTGES3L PTGES3L-AARSD1 PYY RAB5C RAMP2 RETREG3 RND2 RPL27 RPRML RUNDC1 RUNDC3A SLC25A39 SLC4A1 SMARCE1 SOST SPATA32 SPPL2C STAT3 STAT5A STAT5B STH TMEM101 TMEM106A TMUB2 TUBG1 TUBG2 UBTF VAT1 VPS25 WNK4 WNT3 WNT9B ZNF385C
Column: mmc6.xlsx-Patient_GISTIC2_non-inv_del-17q21_2
Caption: PTK6 and NSD3 as concordant hits. See also Figure S4 and Tables S4 and **S5**  Table S5. Raw data of differently expressed genes, GSEA analyses and DIDS scores, related to Figure 4

Genes (5): DDHD2 FGFR1 LETM2 NSD3 PLPP5
Column: mmc6.xlsx-Patient_GISTIC2_invasive_amp-8p11_23
Caption: PTK6 and NSD3 as concordant hits. See also Figure S4 and Tables S4 and **S5**  Table S5. Raw data of differently expressed genes, GSEA analyses and DIDS scores, related to Figure 4

Genes (11): GPR179 MRPL45 TBC1D3 TBC1D3C TBC1D3E TBC1D3F TBC1D3G TBC1D3H TBC1D3I TBC1D3K TBC1D3L
Column: mmc6.xlsx-Patient_GISTIC2_invasive_amp-17q12_2
Caption: PTK6 and NSD3 as concordant hits. See also Figure S4 and Tables S4 and **S5**  Table S5. Raw data of differently expressed genes, GSEA analyses and DIDS scores, related to Figure 4

Genes (9): CCL14 CCL15 CCL16 CCL23 CCL5 HEATR9 LYZL6 RDM1 TAF15
Column: mmc6.xlsx-Patient_GISTIC2_invasive_amp-17q12_3
Caption: PTK6 and NSD3 as concordant hits. See also Figure S4 and Tables S4 and **S5**  Table S5. Raw data of differently expressed genes, GSEA analyses and DIDS scores, related to Figure 4

Genes (174): AARSD1 ACBD4 ACLY ADAM11 AOC2 AOC3 ARHGAP27 ARL17A ARL4D ASB16 ATP6V0A1 ATXN7L3 BECN1 BRCA1 C1QL1 CAVIN1 CCDC200 CCDC43 CCR10 CD300LG CFAP97D1 CNP CNTD1 CNTNAP1 COA3 COASY CRHR1 DBF4B DCAKD DHX58 DHX8 DNAAF19 DNAJC7 DUSP3 EFTUD2 EIF1 ETV4 EZH1 FAM171A2 FKBP10 FMNL1 FZD2 G6PC1 G6PC3 GAST GFAP GHDC GJC1 GPATCH8 GRN HAP1 HCRT HDAC5 HEXIM1 HEXIM2 HIGD1B HROB HSD17B1 HSPB9 IFI35 ITGA2B JUP KANSL1 KAT2A KCNH4 KIF18B KLHL10 KLHL11 KRT12 KRT13 KRT14 KRT15 KRT16 KRT17 KRT19 KRT20 KRT23 KRT31 KRT32 KRT33A KRT33B KRT34 KRT35 KRT36 KRT37 KRT38 KRT39 KRT40 KRT9 KRTAP1-1 KRTAP1-3 KRTAP1-4 KRTAP1-5 KRTAP16-1 KRTAP17-1 KRTAP2-1 KRTAP2-2 KRTAP2-3 KRTAP2-4 KRTAP29-1 KRTAP3-1 KRTAP3-2 KRTAP3-3 KRTAP4-1 KRTAP4-11 KRTAP4-12 KRTAP4-2 KRTAP4-3 KRTAP4-4 KRTAP4-5 KRTAP4-6 KRTAP4-7 KRTAP4-8 KRTAP4-9 KRTAP9-1 KRTAP9-2 KRTAP9-3 KRTAP9-4 KRTAP9-6 KRTAP9-7 KRTAP9-8 KRTAP9-9 LINC02210-CRHR1 LSM12 MAP3K14 MAPT MEIOC MEOX1 MLX MPP2 MPP3 NAGLU NAGS NBR1 NKIRAS2 NMT1 NT5C3B ODAD4 P3H4 PLCD3 PLEKHH3 PLEKHM1 PPY PSMC3IP PSME3 PTGES3L PTGES3L-AARSD1 PYY RAB5C RAMP2 RETREG3 RND2 RPL27 RUNDC1 RUNDC3A SLC25A39 SLC4A1 SOST SPATA32 SPPL2C STAT3 STAT5A STAT5B STH TMEM101 TMEM106A TMUB2 TUBG1 TUBG2 UBTF VAT1 VPS25 WNK4 ZNF385C
Column: mmc6.xlsx-Patient_GISTIC2_invasive_del-17q21_31
Caption: PTK6 and NSD3 as concordant hits. See also Figure S4 and Tables S4 and **S5**  Table S5. Raw data of differently expressed genes, GSEA analyses and DIDS scores, related to Figure 4

Genes (316): AASDHPPT ABCG4 ACAD8 ACAT1 ACRV1 ADAMTS15 ADAMTS8 ALG9 ALKBH8 AMOTL1 ANGPTL5 ANKK1 ANKRD49 APLP2 APOA1 APOA4 APOA5 APOC3 ARCN1 ARHGAP20 ARHGAP32 ARHGAP42 ARHGEF12 ATM ATP5MG B3GAT1 BACE1 BARX2 BCL9L BCO2 BIRC2 BIRC3 BKGD BLID BSX BTG4 BUD13 C11orf52 C11orf65 C11orf71 C11orf87 C11orf97 C1QTNF5 C2CD2L CADM1 CARD16 CARD18 CASP1 CASP12 CASP4 CASP5 CBL CCDC15 CCDC82 CD3D CD3E CD3G CDON CENATAC CEP126 CEP164 CEP295 CEP57 CFAP300 CFAP68 CHEK1 CHORDC1 CLDN25 CLMP CNTN5 CRTAM CRYAB CUL5 CWC15 CWF19L2 CXCR5 DCPS DCUN1D5 DDI1 DDX10 DDX25 DDX6 DEUP1 DIXDC1 DLAT DPAGT1 DRC12 DRD2 DSCAML1 DYNC2H1 EI24 ELMOD1 ENDOD1 ESAM ETS1 EXPH5 FAM76B FAT3 FDX1 FDXACB1 FEZ1 FLI1 FOXR1 FOXRED1 FUT4 FXYD2 FXYD6 FXYD6-FXYD2 FYRD1 GLB1L2 GLB1L3 GPR83 GRAMD1B GRIA4 GRIK4 GRM5 GUCY1A2 H2AX HEPACAM HEPHL1 HEPN1 HINFP HMBS HOATZ HSPA8 HSPB2 HTR3A HTR3B HYLS1 HYOU1 IFT46 IGSF9B IL10RA IL18 IZUMO1R JAM3 JAML JHY JRKL KBTBD3 KCNJ1 KCNJ5 KDM4D KDM4E KIRREL3 KMT2A LAYN MAML2 MCAM MED17 MMP1 MMP10 MMP12 MMP13 MMP20 MMP27 MMP3 MMP7 MMP8 MPZL2 MPZL3 MRE11 MSANTD2 MSANTD4 MTMR2 MTNR1B NAALAD2 NCAM1 NCAPD3 NECTIN1 NFRKB NHERF4 NKAPD1 NLRX1 NNMT NOX4 NPAT NRGN NTM NXPE1 NXPE2 NXPE4 OAF OPCML OR10G4 OR10G7 OR10G8 OR10G9 OR10S1 OR4D5 OR6M1 OR6T1 OR6X1 OR8A1 OR8B12 OR8B2 OR8B3 OR8B4 OR8B8 OR8D1 OR8D2 OR8D4 OR8G1 OR8G5 PAFAH1B2 PANX1 PANX3 PATE1 PATE2 PATE3 PATE4 PCSK7 PDGFD PGR PHLDB1 PIH1D2 PIWIL4 PKNOX2 PLET1 POGLUT3 POU2AF1 POU2AF2 POU2AF3 POU2F3 PPP2R1B PRDM10 PTS PUS3 RAB39A RBM7 RDX REXO2 RNF214 RNF26 ROBO3 ROBO4 RPS25 RPUSD4 SC5D SCN2B SCN3B SCN4B SDHD SESN3 SIAE SIDT2 SIK2 SIK3 SIRAL1 SLC35F2 SLC36A4 SLC37A2 SLC37A4 SLN SMCO4 SMIM35 SNX19 SORL1 SPA17 SPATA19 SRPRA SRSF8 ST14 ST3GAL4 STT3A TAF1D TAGLN TBCEL TECTA TEX12 THY1 THYN1 TIMM8B TIRAP TLCD5 TMEM123 TMEM218 TMEM225 TMEM25 TMEM45B TMPRSS13 TMPRSS4 TMPRSS5 TP53AIP1 TRAPPC4 TREH TRIM29 TRIM49 TRIM49C TRIM49D1 TRIM49D2 TRIM64 TRIM64B TRIM77 TRPC6 TTC12 TTC36 TYR UBASH3B UBE4A UBTFL1 UPK2 USP2 USP28 VPS11 VPS26B VSIG2 VSTM5 VWA5A YAP1 ZBTB16 ZBTB44 ZC3H12C ZNF202 ZPR1 ZW10
Column: mmc6.xlsx-Patient_GISTIC2_invasive_del-11q24_2
Caption: PTK6 and NSD3 as concordant hits. See also Figure S4 and Tables S4 and **S5**  Table S5. Raw data of differently expressed genes, GSEA analyses and DIDS scores, related to Figure 4

Paper: PMC10171335 (part 2 of 3)
